Gene lists read by software from the paper's tables and supplementary files (Rummagene). Names were converted to human gene symbols, whatever the organism studied; row order is not kept.

Genes (197): ACAN, ACBD4, ADAMTS17, ADAMTS9, ADAMTSL3, ADCY5, ADM, ADRA2A, ADRB1, ANK1, ANKRD55, AP3S2, ATAD5, ATP2B1, BCAR1, BCL11A, BDNF, BMP6, C2CD4A, C2CD4B, CABCOCO1, CABLES1, CADM2, CAMKMT, CCDC91, CCND2, CCNL1, CDK6, CDKAL1, CIAO3, CILP2, CPEB4, CPN1, CRY2, CTU2, CYP19A1, CYP2R1, DGKB, DIPK1A, DMAC2, DNAJC27, DNM3, DOCK3, DOT1L, DTL, DUSP8, DYM, EBF1, EFEMP1, EIF2AK3, ESR1, ETV5, ETV6, FADS1, FAIM2, FANCL, FER, FGF5, FGFR4, FLI1, FTO, FUBP3, G6PC2, GCC1, GCK, GCKR, GFPT2, GHSR, GIPR, GLIS3, GNA12, GNPDA2, GOSR2, GRB14, HFE, HMG20A, HMGA2, HNF4A, HOXC13, ID4, IGF1R, IGF2BP2, IGF2BP3, INSR, IPPK, IRS1, JAG1, JAZF1, KCNJ11, KCNJ12, KCNJ16, KCNK16, KCNQ1, KCTD15, KLF14, KLHL42, L3MBTL3, LCORL, LIN28A, LINGO2, LRP1B, LTBP1, LTBP2, LY86, LYPLAL1, MADD, MAEA, MC4R, MECOM, MFAP2, MICA, MOV10, MTNR1B, MYO1F, MYO9A, MYO9B, NEGR1, NFE2L3, NFIC, NOTCH2, NRXN3, NUCB2, OR4A5, PAPPA, PAPPA2, PCCB, PCSK5, PDE11A, PEPD, PIP4K2B, PLCE1, PLEKHA7, PML, PPARG, PRC1, PRKCZ, PRKD1, PROX1, PSMD6, PTBP2, PTCH1, PTPRD, PTPRJ, QSOX2, RAD51B, RBMS1, RHOD, RSPO3, RYBP, SBNO1, SEC16B, SERPINH1, SH2B3, SLBP, SLC2A2, SLC30A8, SLC38A9, SLC39A8, SLC4A7, SLCO1C1, SLIT3, SOCS2, SPRY2, SRR, STAT2, SUCLG2, SUPT3H, SYN3, TASOR, TCF7L2, TET2, TFAP2B, TGFB2, THADA, TLE1, TLE4, TMEM18, TNNI3K, TP53INP1, TRIP11, TSEN15, TULP4, UBE2E2, ULK4, VEGFA, VPS26A, WFS1, WWC2, ZBED3, ZBTB38, ZFAND3, ZFAND6, ZFAT, ZMIZ1, ZNF341, ZNF608, ZNF652
Column: ijo2017248x1.docx-2-Gene
Caption: Click here for additional data file

Paper: PMC5784805
